Gene lists read by software from the paper's tables and supplementary files (Rummagene). Names were converted to human gene symbols, whatever the organism studied; row order is not kept.

Genes (20): CCL1, CCR1, IL10, IL3, TBX21, CX3CR1, CCL4, CCR2, PDCD1, IL7, GBP1, CCR5, CSF2, CXCR3, CD276, IL4, IGLL5, CCR3, CXCL10, CD86
Column: 40364_2024_Article_684.nxml-Table_2-Symbol

Paper: PMC11566168
